Paper: PMC11941814
Source: Rummagene, which extracts columns of genes from supplementary tables. Genes are given as human symbols even where the study used another organism, and not in the table's order.

Column: ijms-26-02596.nxml-Table_1-Molecules
Genes (8): GPR87, LPAR6, P2RY10, LPAR3, LPAR2, LPAR4, LPAR5, LPAR1

Column: ijms-26-02596.nxml-Table_2-Gene_Name
Genes (11): P2RY10, BAX, LPAR5, YWHAZ, LPAR4, LPAR3, GPR87, BCL2, LPAR2, LPAR6, LPAR1
